Paper: PMC8093948
Gene lists read by software from the paper's tables and supplementary files (Rummagene). Names were converted to human gene symbols, whatever the organism studied; row order is not kept.

Column: mmc3.docx-0-Gene_markers
Genes (28): BCL6, CCR7, CD19, CD2, CD3E, CD79A, CD8A, CD8B, CEACAM8, CPA3, CTLA4, HDC, IL17A, KIR2DL1, KIR2DL3, KIR2DL4, KIR2DS4, KIR3DL1, KIR3DL2, KIR3DL3, LAG3, MS4A2, STAT3, STAT4, TBX21, TNF, TPSAB1, TPSB2
